Source: Rummagene, which extracts columns of genes from supplementary tables. Genes are given as human symbols even where the study used another organism, and not in the table's order.

Genes (17): TRIM23, TRIM40, TRIM33, TRIM16, TRIM15, TRIM26, TRIM21, TRIM44, TRIM59, TRIM31, TRIM9, TRIM27, TRIM3, TRIM36, TRIM22, TRIM29, TRIM25
Column: 12967_2026_8661_MOESM1_ESM.xlsx-Table_S1_1-Table_S1_1_Role_effect_and_mechanism_of_TRIM_proteins_in_Esophageal_Squamous_Cell_Carcinoma

Genes (17): TRIM31, TRIM9, TRIM59, TRIM36, TRIM3, TRIM44, TRIM22, TRIM15, PML, TRIM33, TRIM29, TRIM28, TRIM23, TRIM16, TRIM27, TRIM21, TRIM40
Column: 12967_2026_8661_MOESM1_ESM.xlsx-Table_S1_2-Table_S1_2_Expression_of_TRIM_proteins_in_Esophageal_Squamous_Cell_Carcinoma_and_Relative_clinicopathological_characteristics

Genes (32): TRIM26, TRIM6, TRIM24, TRIM59, TRIM21, TRIM28, TRIM27, TRIM69, TRIM14, TRIM55, TRIM3, TRIM25, TRIM48, TRIM37, TRIM29, TRIM15, TRIM44, TRIM17, TRIM65, TRIM50, TRIM58, TRIM47, TRIM40, TRIM32, TRIM16, TRIM7, TRIM33, TRIM31, TRIM36, PML, TRIM54, TRIM22
Column: 12967_2026_8661_MOESM1_ESM.xlsx-Table_S2_1-Table_S2_1_Role_effect_and_mechanism_of_TRIM_proteins_in_Gastric_cancer

Genes (30): TRIM58, TRIM23, TRIM50, TRIM15, TRIM29, TRIM14, TRIM47, TRIM32, TRIM24, TRIM37, TRIM26, TRIM3, TRIM40, TRIM54, TRIM22, TRIM65, TRIM31, TRIM33, TRIM6, TRIM69, TRIM28, TRIM36, TRIM55, TRIM7, TRIM44, TRIM59, TRIM27, TRIM25, TRIM17, TRIM16
Column: 12967_2026_8661_MOESM1_ESM.xlsx-Table_S2_2-Table_S2_2_Expression_of_TRIM_proteins_in_Gastric_cancer_and_Relative_clinicopathological_characteristics

Genes (37): TRIM38, TRIM13, TRIM25, TRIM65, TRIM17, TRIM27, TRIM59, TRIM52, TRIM31, TRIM37, TRIM72, TRIM40, TRIM47, TRIM11, TRIM16, TRIM66, TRIM44, TRIM58, TRIM68, TRIM29, TRIM36, MID2, TRIM8, TRIM24, TRIM2, TRIM26, TRIM32, TRIM22, TRIM67, TRIM6, TRIM21, TRIM14, TRIM39, TRIM55, TRIM28, TRIM23, TRIM3
Column: 12967_2026_8661_MOESM1_ESM.xlsx-Table_S3_1-Table_S3_1_Role_effect_and_mechanism_of_TRIM_proteins_in_Colorectal_cancer

Genes (37): TRIM24, TRIM23, TRIM21, TRIM47, TRIM36, TRIM72, MID2, TRIM65, TRIM31, TRIM32, TRIM39, TRIM6, TRIM58, TRIM44, TRIM13, TRIM16, TRIM40, TRIM59, TRIM77, TRIM27, TRIM8, TRIM52, TRIM37, TRIM22, TRIM14, TRIM28, TRIM66, TRIM26, TRIM55, TRIM11, TRIM38, TRIM2, TRIM67, TRIM25, TRIM29, TRIM69, TRIM3
Column: 12967_2026_8661_MOESM1_ESM.xlsx-Table_S3_2-Table_S3_2_Expression_of_TRIM_proteins_in_Colorectal_cancer_and_Relative_clinicopathological_characteristics

Genes (43): TRIM65, TRIM41, TRIM23, TRIM44, TRIM66, TRIM55, TRIM62, TRIM34, TRIM25, TRIM16, TRIM14, TRIM3, TRIM7, TRIM24, TRIM52, TRIM32, TRIM8, TRIM21, TRIM72, TRIM15, TRIM59, TRIM48, TRIM13, TRIM5, TRIM22, TRIM71, TRIM31, TRIM56, TRIM9, TRIM50, TRIM11, TRIM69, TRIM33, TRIM29, TRIM47, TRIM37, TRIM45, TRIM35, TRIM26, TRIM6, TRIM54, TRIM27, TRIM36
Column: 12967_2026_8661_MOESM1_ESM.xlsx-Table_S4_1-Table_S4_1_Role_effect_and_mechanism_of_TRIM_proteins_in_Hepatocellular_Carcinoma

Genes (43): TRIM22, TRIM23, TRIM27, TRIM8, TRIM71, TRIM58, TRIM32, TRIM4, TRIM37, TRIM14, TRIM34, TRIM62, TRIM11, TRIM56, TRIM47, TRIM44, TRIM7, TRIM72, TRIM28, TRIM29, TRIM59, TRIM54, TRIM24, TRIM5, TRIM26, TRIM16, TRIM13, TRIM31, TRIM65, TRIM45, TRIM25, TRIM55, TRIM21, TRIM66, TRIM35, TRIM15, TRIM50, TRIM6, TRIM52, TRIM33, TRIM36, TRIM3, TRIM9
Column: 12967_2026_8661_MOESM1_ESM.xlsx-Table_S4_2-Table_S4_2_Expression_of_TRIM_proteins_in_Hepatocellular_Carcinoma_and_Relative_clinicopathological_characteristics

Genes (20): TRIM16, TRIM28, TRIM33, TRIM32, TRIM31, TRIM46, TRIM2, TRIM15, TRIM37, TRIM50, TRIM25, TRIM56, TRIM59, TRIM11, TRIM62, PML, TRIM69, TRIM72, TRIM21, TRIM47
Column: 12967_2026_8661_MOESM1_ESM.xlsx-Table_S5_1-Table_S5_1_Role_effect_and_mechanism_of_TRIM_proteins_in_Pancreatic_Ductal_Adenocarcinoma

Genes (20): TRIM25, TRIM47, TRIM62, TRIM29, TRIM16, TRIM11, TRIM2, TRIM69, TRIM50, TRIM33, TRIM59, TRIM46, TRIM63, TRIM15, TRIM37, TRIM72, TRIM56, PML, TRIM31, TRIM21
Column: 12967_2026_8661_MOESM1_ESM.xlsx-Table_S5_2-Table_S5_2_Expression_of_TRIM_proteins_in_Pancreatic_Ductal_Adenocarcinoma_and_Relative_clinicopathological_characteristics

Paper: PMC13692962
